Paper: PMC2045083
Gene lists read by software from the paper's tables and supplementary files (Rummagene). Names were converted to human gene symbols, whatever the organism studied; row order is not kept.

Column: 1471-2210-7-10-S2.xls-Additional_file_2-prey
Caption: are those between human transcription factors (baits) and other proteins (preys) (see Additional file **2**)  Additional file 2Full results of our analyses of original human PPI data. This XLS-format file lists original human PPIs analysed in the present study and summarizes the full results of domain detection, search for nearly identical tertiary structures and finding SDC-binding pockets, and evaluating similarities in GO-term assignment  Click here for file
Genes (407): ABHD13, ACADVL, ACTN1, ADGRB3, ADNP, AGA, AHNAK, AKAP8L, AKAP9, AKIRIN2, ALAS1, ALDH1A3, ALDOA, AMOTL1, ANKFY1, ANXA2, APBB1, APBB1IP, APOE, AREG, ARFIP2, ARHGAP11A, ASAP1, ASAP2, ATAD2, ATF7IP, BAG1, BAIAP2L1, BAP1, BCL2L12, BEX4, BHLHE40, BICD1, BICD2, BIRC2, BLZF1, BRD1, BRD4, BRD8, BTF3, BTN3A3, BZW1, CA10, CASP8AP2, CBX1, CCAR1, CCDC14, CCDC18, CCDC186, CCDC88A, CCT2, CDC42BPB, CDK19, CDKN1A, CEBPG, CELF4, CENPK, CEP55, CHIT1, CHUK, CIT, CKAP4, CNNM2, COL15A1, COPS5, CREBBP, CSNK2A1, CTNNAL1, CTNNB1, CTSB, CTSZ, CUL4B, CUX1, CYFIP1, CYRIB, CYTH1, CYTH4, DAAM1, DCAF5, DDOST, DEK, DLG1, DLST, DNAJB6, DSP, DST, DYNC1H1, E2F3, E2F4, ECD, ECM1, EEF1D, EEF1G, EID1, EIF2AK1, EIF3E, EIF4ENIF1, EIF4G1, EIF4G2, EPAS1, EPS15, ERBB2, EXPH5, FBXO45, FBXW4, FHL2, FIP1L1, FKBP8, FN1, FNBP4, FOXP1, FRMD4B, FTH1, FTL, G6PD, GANAB, GAS7, GCC1, GFAP, GIGYF2, GIT1, GMIP, GNG11, GNL1, GOLGA3, GOLGA4, GOLGB1, GOLM1, GPS2, GRINA, GSTP1, HAUS1, HECTD1, HGSNAT, HIF1A, HIP1, HIPK1, HIPK2, HIRIP3, HLF, HMMR, HNRNPF, HNRNPH1, HNRNPK, HNRNPU, HSP90AA1, HSP90AB1, HSPA8, HSPD1, IARS2, IDH3G, IFIT1, IGBP1, IKBKG, IMMT, IRF6, JUN, KATNIP, KDM3B, KIDINS220, KIF13A, KIF15, KIF23, KIF7, KLC2, KMT2C, KMT5C, KNTC1, KPNA1, KPNA2, KPNA3, KPNA4, KPNB1, KRT14, KRT17, KRT18, KRT19, KRT5, KRT6A, KRT6B, KRT6C, KRT7, KRT8, KTN1, LAMA3, LAMB3, LAMC2, LDB1, LDB2, LMNA, LPXN, LRRCC1, LRRFIP2, MACF1, MAD1L1, MAGEA10, MAP3K11, MCFD2, MCM3, MCM4, MDH2, MED1, MED4, MESD, METAP1, MIA2, MICAL1, MKLN1, MKRN1, MPRIP, MRFAP1L1, MRPL38, MRPS27, MSTO1, MTCL1, MYCBP2, MYH9, MYO18A, MYO6, N4BP3, NAA15, NANOG, NAP1L1, NBPF11, NBPF14, NCOA1, NCOA6, NCOR1, NCOR2, NDE1, NEFL, NEFM, NLRP2, NOTCH2, NOTCH3, NPAS2, NRIP1, NSD1, NT5C2, NUMA1, NUP58, NUP62, OPTN, OTUD7B, PA2G4, PACSIN3, PAIP1, PARP4, PCNT, PCYT1A, PDCD6IP, PDCD7, PDIA4, PFDN2, PGD, PGK1, PI4KB, PIAS1, PIAS3, PIP4K2B, PKM, PKP2, PLEC, PLEKHA5, PLIN3, PLSCR1, PNN, PNRC1, POLDIP3, POLR2A, PPARD, PPARGC1A, PPIB, PPL, PPM1G, PPP1R14B, PPP5C, PREX1, PROSER1, PSAP, PSMC5, PSMD11, PSME2, PSME3, PTPN23, PXDN, RAB3IL1, RAF1, RAI14, RALBP1, RALY, RANBP2, RBBP5, RBBP8, RBFOX2, RBM24, RBM26, RBM27, REEP5, RFWD3, RHOD, RNF111, RNF40, RPL12, RPL13A, RPL15, RPL18A, RPL24, RPL7, RPRD1B, RPSA, RRBP1, RTRAF, RXRA, RXRB, SEC16A, SEC23IP, SENP3, SEPTIN10, SEPTIN7, SERF2, SF3A1, SFR1, SHLD2, SHQ1, SIPA1L3, SLIRP, SMARCC1, SMOC1, SMOC2, SNRNP200, SNRPB2, SNX1, SNX4, SNX9, SOCS7, SON, SPAG5, SPOCK2, SPRY2, SPTAN1, SPTBN1, SPTBN2, SRFBP1, SRI, SRP72, SRPRA, SRSF11, SSNA1, SSRP1, STAM, STAT6, STIP1, STX2, STX3, SUGP2, SYNE2, TADA3, TAX1BP1, TDP2, TGM2, TINAGL1, TKT, TLN1, TNFRSF25, TNIP1, TOLLIP, TOP2A, TPM2, TPM3, TPM4, TRAK1, TRAK2, TREX1, TRIM28, TRIM37, TRMT1L, TSPYL1, TTC3, TTI1, TTLL5, TUBA1C, TUBGCP3, TXLNG, UBA1, UBB, UBC, UBE2Q1, UBQLN1, USP1, USP14, UTP3, VIM, WASHC2C, YWHAZ, ZHX1, ZKSCAN1, ZMYND8, ZNF200, ZNF24, ZNF318, ZNF394, ZNF544, ZNF638, ZNRD2, ZSCAN20, ZSCAN21
